Paper: PMC6267729
Gene lists read by software from the paper's tables and supplementary files (Rummagene). Names were converted to human gene symbols, whatever the organism studied; row order is not kept.

Column: ijn-13-8037.nxml--Gene
Caption: Forward (F) and reverse (R) primers used in this studyGAPDHDDIT3XBP1SATF6ERN1KLF4CD68
Genes (6): ERN1, KLF4, CD68, DDIT3, GAPDH, ATF6
